Paper: PMC10788039
Source: Rummagene, which extracts columns of genes from supplementary tables. Genes are given as human symbols even where the study used another organism, and not in the table's order.

Column: 12903_2023_3846_MOESM1_ESM.docx-0-Gene
Genes (5): IL6, TENT5C, DDIT4L, GAPDH, CFI
